Paper: PMC13513759
Gene lists read by software from the paper's tables and supplementary files (Rummagene). Names were converted to human gene symbols, whatever the organism studied; row order is not kept.

Column: v1.xml-Table_2-Gene; v1.xml-Table_3-Gene; v1.xml-Table_4-Gene; v1.xml-Table_5-Gene
Genes (8): NR3C1 SLC6A3 GABBR2 DRD2 NR3C2 SLC6A4 GABRA2 MAOA
